Paper: PMC5130028
Source: Rummagene, which extracts columns of genes from supplementary tables. Genes are given as human symbols even where the study used another organism, and not in the table's order.

Column: oncotarget-07-40558-s002.xlsx-T-cell-450k-p0_05-meth-0_25_txt-USCS_Gene
Caption: were hypomethylated (p < 0.05; an average methylation difference > 0.25) (Figure 5A and **Supplementary Table S1**)
Genes (190): A2ML1, ABCA3, ABCD3, ABI3, ACTR3, ADAMTS20, ADGRD1, AFAP1, AFAP1L1, AIRIM, ALX1, AOAH, ARHGAP45, ARID5B, ARPC3, ASPG, ATP11A, ATP2A3, AXIN1, BANP, BARHL2, BRINP3, BTBD3, C20orf96, C6orf136, CALD1, CASD1, CCR6, CD247, CD82, CDH4, CDK11B, CDKN1A, CDSN, CHLSN, CLMB, COBL, CPLX2, CRMP1, CYGB, DBX1, DEFB128, DLGAP1, DNAJC7, DOK6, DUSP22, DYRK4, EHD1, EHMT1, ELOVL2, ENTR1, EP400, EPN2, EPS8L1, ETV6, FAM110C, FAM181A, FBXO27, FEZ2, FHIT, FHL2, FMN2, FOXA2, FOXD3, FOXE1, FOXG1, GALNT17, GATA4, GBX2, GLB1L2, GML, GNA15, GPC5, HAND2, HCN2, HDAC4, HIVEP3, HK2, HLA-A, HLA-C, HLA-DQA1, HLA-DQB1, HLA-DRB1, HLA-DRB5, HOXA13, HOXA9, HOXC13, HOXD11, HOXD8, HSPA12A, ID4, INPP5A, IRS2, KCTD5, KRT13, LCP2, LEPR, LGALS8, LRP5, LRRC27, LYRM9, MACROD2, MAD1L1, MAL2, MED12L, METAP1D, MOV10L1, MSX1, MTMR7, MUC21, NAA16, NEBL, NFATC1, NGEF, NKX6-2, NUBP1, NXF2, ONECUT2, OPRD1, OPRK1, OR10R2, OR5H15, OSBP2, OTUD7A, P2RX5, PANK4, PARVA, PAX3, PITPNC1, PITX1, PITX2, PLEKHA2, PPP1R14A, PRKCH, PSAPL1, PSORS1C1, PTDSS1, PTPRN2, RAB40C, RAI1, RASGRF1, RBM19, RBM47, RGS17, RNF216, SCFD2, SCN4B, SEC14L1, SERPINB6, SERPINB9, SETD4, SFTA2, SKOR1, SLITRK3, SND1, SNTG2, SOX11, SPATA13, SPECC1, SRC, ST7, SYPL2, TBCD, TBX20, TENT5D, TFAP2A, TFAP2B, THBD, TJP1, TLX3, TMEM26, TNFRSF1A, TNRC6B, TP53INP2, TRA, TRIM26, TRIML2, TSPAN6, TTLL6, TTYH3, TUSC1, TVP23A, TXNDC11, UBXN11, UNC5D, UPF1, VIPR2, WWP2, XXYLT1, ZNF83
